Paper: PMC5912152
Gene lists read by software from the paper's tables and supplementary files (Rummagene). Names were converted to human gene symbols, whatever the organism studied; row order is not kept.

Column: crt-2016-551.nxml--Gene_human
Caption: treated cells, and the mRNAs matched to existing reports about GBM, are shown in **Table 3**  The top 20 most differentially upregulated and downregulated mRNAs in necrotic cell.treated CRT-MG cellsIL8IL1BCSF3CCL20CXCL2PI3MMP1CSF2SAA1C3LCN2IER3CXCL3IL1ASOD2MMP9G0S2SAA2MRGPRX3TNFCRYABTNNC1HSD17B2TMEM130ID2POSTNCOL3A1NUPR1SCNN1ALGR6EDN2HOTSPCP4GPNMBANKRD1ABCG1HSPB3COL26A1ALPPMAP2
Genes (12): CYBRD1, CXCL3, COL2A1, CNR1, ICAM1, POSTN, LCN2, PCP4, CCL2, ALOX5AP, GAPDH, LYPD1

Column: crt-2016-551.nxml--mRNA
Genes (39): COL26A1, MMP1, MAP2, ABCG1, SAA1, COL3A1, HSD17B2, CSF2, TNF, IER3, NUPR1, EDN2, POSTN, SCNN1A, CXCL3, CCL20, G0S2, ANKRD1, IL1A, CXCL8, CXCL2, IL1B, SOD2, ID2, MMP9, TMEM130, C3, CSF3, GPNMB, LCN2, MRGPRX3, ALPP, TNNC1, LGR6, SAA2, PI3, PCP4, HSPB3, CRYAB
